Source: Rummagene, which extracts columns of genes from supplementary tables. Genes are given as human symbols even where the study used another organism, and not in the table's order.

Genes (1777): ZDHHC21, CALML5, LACTBL1, ZCCHC3, MOB2, FREY1, BCAM, BICD1, PHF14, GJB1, CENPT, ARHGAP42, SMIM1, DHX9, PDZD8, UGP2, FLYWCH1, PDAP1, ADAP1, PXDN, ANGPTL8, USP28, TNNC2, KIF17, CNIH2, MDH1, SERAC1, IPO7, ASF1A, NUDCD1, ZNF467, NBPF1, HSPB7, PLLP, SPON2, ZBTB7B, RRAS2, CA4, ACTG1, RNASE12, WDR18, SPMIP8, GARNL3, DROSHA, ZFYVE28, HS3ST4, PGAM1, PPY, BRPF1, MFSD2B, FSIP2, ETV3, ARHGAP22, AFG2A, EPOR, VNN2, MMUT, CTSD, ZFP64, MKNK2, BBC3, ADGRL2, PRRC2B, GRIK2, NKAIN1, ARC, HMGA1, HSPA12B, MGAT5B, TMEM127, PRICKLE3, BCL9, DRD5, DNAJC6, FOXK2, RAB14, LHX6, SESTD1, SPN, SMIM18, EFCAB10, C1GALT1C1L, NPAS4, NAT2, DPPA4, CASP9, ADGRA2, HK3, BAZ2A, CHRNA4, USP22, PHOX2A, TPH2, CAVIN3, SERINC5, CSMD3, H1-1, IGDCC4, ATP10B, B3GNT7, MCHR1, DNAJB12, ZNF114, BAG3, STARD3, JPH3, LRRK1, ZNF92, TCP11, DDI2, QSOX2, CMAS, CABP7, FGFRL1, CDC25A, TMEM64, FKTN, SDHAF2, PAWR, PTPA, NPAS1, PLEKHG4B, R3HDM2, AHDC1, FBRSL1, RERE, USO1, ZNF512B, TFAP4, LDLRAD3, AQP7, SLC25A10, GJA1, TGIF2-RAB5IF, MARK2, EYA1, PBX1, ZRSR2, CPEB2, IRF1, TRAF4, RCC2, ARHGEF10L, CHST7, YWHAG, CXCL12, STING1, CHRM4, SRRM3, FAM124A, CHAC1, HSD11B2, ARAF, TMEM240, CKAP5, PPIF, RPL13, PDE4C, MRPL48, STAP2, USE1, DNAI2, TLL2, PRAM1, HMGN4, S100P, SPRY2, ERG28, TLE1, ZNF438, PARVG, FAM43A, CTNNBIP1, TMEM184B, ZBTB43, HTR2C, MAST2, AHCYL2, LAPTM5, SETD6, ACACB, TMEM38B, TMPRSS2, ZNF486, PWWP2B, JADE1, FCSK, WDR45B, PPP5C, VSIG10L, CD9, TRIM8, CAPN9, BEST1, C11orf87, JAK3, SETX, OR4D9, NHSL3, DPY19L4, CENPM, ARHGAP8, TLDC2, DGKZ, CCNE1, CDCA7L, CCM2L, HRC, SRC, PSMD8, DHX30, TRAPPC9, CRISPLD2, PCDHB1, EVA1B, EVL, CTBP2, JAKMIP2, KCMF1, CAMKV, RBM4B, RNASE2, FBXO7, PRR16, CLCN4, ZMYM4, MSL1, LPAR3, TMOD2, FAM156B, CD200, DUSP1, MCRS1, TMEM201, OPRD1, AGMO, CFAP99, TRHDE, OCSTAMP, MYH9, ATP9A, MARCKS, SASH1, AGPAT4, PHLPP1, PCDH1, IRF2, SERTAD2, INTU, GRHPR, SOCS3, SELENOW, ALKBH5, MRGPRD, WDPCP, ELOVL5, CFAP126, POLI, GLOD5, KITLG, FNDC3A, RAB15, RASIP1, PCDHAC2, URM1, SLC17A9, TBC1D22B, MESD, PARD3, HACE1, NPFF, NUAK2, CYP2F1, FSCN1, SCFD1, SPX, PVRIG, ITGA2B, UBE2O, SLC12A5, NCF1, ARHGEF19, TMEM235, PLAAT5, RREB1, SRXN1, ZNF217, PNKP, CCNG1, RALGDS, XKR9, ELAC2, HSP90AB1, IVNS1ABP, GFM1, PLEKHH1, CWF19L2, CALM1, LYPD3, NYX, PDE7A, POTEF, RNF112, ADORA3, GSDME, STX16, FURIN, ALDH1L1, SEC23A, PNMA2, MAN2B1, TEX14, LRBA, PCDH18, GPR146, SLC22A12, RPL32, HASPIN, LRRC61, PRSS16, HDHD5, GAREM2, LYZL2, UBE2V1, COTL1, GINS2, TPPP3, IRS1, CDH22, HAAO, CMYA5, IGF2BP3, DTNB, RPL27A, CSF1, QTGAL, ZFAND3, LEP, SLC7A7, KIF23, GRIP1, FOXN3, SLC5A9, SH2B2, PPIAL4C, LANCL2, MAML3, GAGE10, STX1A, NHSL2, XRCC5, SYNE2, PEG10, GRIK4, KCTD10, CLK3, ALOX5AP, MAGEB17, FER1L5, GRID1, RHOBTB2, TNFRSF8, STC1, GOLPH3, PUM3, CMA1, LRIG1, CHADL, MTMR4, NAALADL2, KCTD15, PCSK2, CSMD2, RGMA, PDGFRA, DDX19A, STAT5A, CACNG8, ARMH4, CHD6, IMPA2, MCF2L, PHACTR2, RASD2, FSTL3, CIDEA, TMEM174, TBC1D22A, BCAS4, POMC, ANKRD26, SAR1B, TTBK1, C1GALT1, SALL1, F2RL1, IGDCC3, HAPSTR1, CTH, COL4A4, GNG13, BRINP1, EIF4H, SLC30A10, DTNA, SRSF10, SCRN3, PLEKHB1, FAT3, RASL11B, NRXN2, ZSWIM9, COBL, FBN3, PKN1, PDZD4, OR10AD1, GNS, HNRNPA1L2, SUN1, NDUFB7, GPR68, LHFPL7, TOR3A, TMSB10, JAKMIP1, ZNF74, SLC46A2, ZNF552, ETV6, HDAC8, PLEKHA5, PARP4, RND1, PTPRU, BOK, CPA2, RAB35, ANKRD33, GTF3A, LBP, SOX2, TMEM18, RETREG1, MCHR2, MYO1E, ZNF407, SRF, SPDYE1, PJA1, REM2, HECW2, SLC15A2, C6orf132, BHLHA15, MMRN2, CCNI, EPHB1, NBPF8, CPEB4, HCFC1R1, GRIN2C, BIRC2, LAMA5, UBIAD1, PGAP1, ARX, WASF2, ATP11A, ATP6V0C, ORAI3, OTUB1, UPK3A, VMA22, SLC29A4, ZNF77, RGS17, USH2A, GPD2, BUB1, CCDC12, IPO5, LINGO2, SKI, CDC20, B3GALNT1, MRPS18A, CTNNBL1, PTGIS, TRIM55, OR6S1, BUD13, USP17L10, NME6, PSAP, SPRY1, DOLPP1, ZNF777, CORO6, BAIAP2, NTPCR, FRAS1, TNS4, LIN28A, MSI1, SOWAHB, SLC47A1, GUCA1B, EVPL, SMARCA2, NBL1, TUSC3, TKT, TERF1, SCYL1, SLC7A8, TGDS, GIPC1, DDX18, RAP1GAP, FGF18, ANO10, ROR1, CEP128, PNKD, PKNOX2, WFS1, TOMM7, C16orf78, ADGRB2, RIPOR2, NPHP3, SERTAD1, HPCAL4, GAP43, ABCD1, STX2, APP, RHBDL3, TPGS1, DHX58, SHB, FOXJ2, MFGE8, TMEM17, EEF1A1, MLKL, GLOD4, SMIM10, SP8, UTF1, TRMT61A, CELSR3, ZNF682, CLEC18B, DPF1, ZFP36, A2ML1, ZBTB38, TJP2, AKNA, CYB5A, MPZL1, TRPS1, INSIG2, CCDC90B, SEC22A, DNASE1L2, VDAC2, PNLDC1, CACNG7, GRK7, SCOC, ZNF532, CLDN17, MPND, ZNF717, SIM2, RHOC, ZWINT, PTPN23, TRIL, STK40, ADSL, EMP1, IRF2BPL, THOC2, SHISAL2B, LTV1, CALM2, GCNA, MTA3, DCAF12L1, KCNK5, MYO1B, RBPJL, C14orf93, WDR38, CELF5, H4C8, MEX3B, BBX, CAPZA3, LMTK3, ARSA, DAD1, ADORA2B, FMNL2, NDNF, FMNL1, HNRNPD, EVI5, COL13A1, MPZ, ZNF395, BUB1B, C16orf96, WSB1, MYCL, MYO6, LHPP, CMTM6, SNX8, NFXL1, TBX18, PCDH11X, LRRC27, HMG20A, RBPMS, HSPA6, DEGS2, HSPA9, TRPC7, INSR, ABLIM2, SMCO4, SLC19A1, EPHX1, FBXO41, SMUG1, SYNGAP1, ZIC3, WNT7A, ENDOU, ATOSB, ADD2, PHF21B, PTRHD1, RPL37A, DDB1, ONECUT2, FIBCD1, ENOSF1, NCAN, TUBB2A, NRTN, TRIP10, PMAIP1, HCN4, NEFH, FGFR3, STARD13, DPM2, RAX, KCNG1, USP42, SUSD2, SERPINH1, KLF9, MTFP1, MAB21L1, TGOLN2, SH3BP4, HEXIM2, MICALL2, IGFBP4, PPFIA3, COX6A1, SIPA1L3, RRP8, PPP6R2, EPHA3, TMEM242, TMEM88, ARK2C, CARM1, XXYLT1, DCUN1D1, CDHR3, PIK3C2B, FLT1, FIMP1, STOML3, ASB4, PPIA, GNA12, ACO1, NR6A1, FUZ, SLC45A3, SLC43A1, FABP6, COLGALT1, TP53INP2, PLOD1, GPATCH8, TRIM71, EPHA7, GALR3, PSPH, SNTB1, EBLN1, IL40, SLA2, LHFPL2, GALR1, C5orf47, MLLT1, CACNA2D2, SMAD7, CDK2AP1, ZC3H12C, PIRT, TMEM53, KIF5B, HIP1, RND2, XPO1, NDC1, COQ8A, CYB5D2, DYNC2I2, CERS1, CELSR1, DGKI, RAP1GAP2, KLK10, BMF, WDR7, NDST1, AMHR2, WIZ, CYP26A1, CC2D2A, LDLR, ZNF487, NPM2, LRRN4, HAPLN1, TSR3, NDUFS5, RFX7, GSG1, LRRFIP1, MMP9, TP53BP2, ASAH2, OVCH1, PTH1R, NOLC1, CLMP, MSANTD1, DENND2A, PTDSS2, PABIR1, LRRC8D, CDAN1, GRIN2D, DDX56, FOXB1, ACOT11, C19orf84, KDELR2, MRTFA, LAMA2, MRPL27, PRMT3, RCN3, UBB, CSNK1G3, DUSP5, LTBP4, DNAJA1, CELSR2, AGK, CHSY1, CFAP90, TRAPPC3, FZR1, C12orf42, SLC2A7, FHIP1A, TALDO1, PRKCG, DNAJC1, ARFGAP2, NBAS, MAPKAP1, SLC38A8, C5orf46, NGDN, EFCAB11, GABRB3, PIK3IP1, NCOA2, GRM4, GPR31, HSPB8, CAMSAP3, COX11, FSCN2, PPL, POM121, HHIPL2, B4GALT7, HCK, VPS26C, ERICH6B, SCARB1, SH3GLB2, ADA2, PDLIM7, SMAD2, TLK2, ASIC4, SHKBP1, WWC1, GPRC5B, OPN1SW, LRP5, HGD, DENND3, ZBTB7C, FTH1, SEMA3E, ESRP2, PTMA, SLC38A6, MMD, SKIDA1, SLC39A10, IRAK1BP1, LARGE2, FBH1, ZNF846, KIF1A, ADGRE2, UXS1, UQCC4, SLC2A1, EHMT1, HUS1B, PIMREG, MGST2, BAIAP2L1, RNF26, SHCBP1, FXN, MAP2, TNRC6B, GRIA1, CXXC4, MYO18A, TNFRSF25, RIT2, RAB3A, TPP2, PSMD1, FBXW10B, EXT1, PTPDC1, PTGS2, MDGA1, FNDC11, BEND2, METTL2B, CHKA, ZNF236, LRRC41, LMNA, MAGIX, EFNA3, CAMKMT, SKP1, DBP, TPCN1, MINDY2, EGLN2, HUWE1, VPS18, TSHZ3, RICTOR, DENND1C, TMEM132B, ARMC12, AJM1, PTPRJ, SFN, SLC22A31, SMARCD2, VWDE, TTC17, PTP4A2, CFAP73, KICS2, THRA, QTRT1, DHRS2, SUPT20HL1, PEBP1, PAPOLA, ATP4A, SMC2, ACVR2A, OSR2, SPMIP3, MED28, TSSK6, ACSM6, ZP3, ZNF81, ADAM9, SPACA5B, LSM10, AASDH, SYT10, NKX3-2, DOCK3, NTM, HERPUD2, DPYSL3, EFNB1, RBFOX2, PRX, AMER3, SULF2, UNC13D, MRPS28, PTPRZ1, BEND3, BCL11B, ALOXE3, BLOC1S4, TSKS, FEM1B, CAND2, SACK1A, TRAF3IP3, G6PC3, CIBAR2, ADAM22, STXBP2, RANBP2, CIB2, GET4, SHISA5, RHO, MYBL2, IRF2BP2, RPL36, AFF1, RSU1, SUMO3, ADAM11, TARS3, ACADM, ABCA7, KCNK12, GLT8D1, TFDP1, YY1, GNG8, PRDX4, THNSL2, TMEM225B, PAK1, LMNTD1, RTL5, CDK5R1, CLDN15, RAI14, MAP2K6, BCL2L11, MFAP2, ARHGAP12, MAPK9, ISCA1, CRB2, SLC29A1, CHD9, DAPK1, RCOR1, RAI1, SHISA3, NUDT4B, PKP2, DEF8, CASTOR2, ZNF648, MN1, BCOR, PMM2, HHIPL1, RPL29, GOSR2, CLDN5, CLEC16A, SLC8A2, CNTNAP2, MMP16, TET1, NOTO, MEPE, PPP1R16B, GDF1, KAT7, SLC35D3, PTGER1, C17orf107, PTK2, CCNP, SEMA4D, F11, LIX1L, KLHL29, RHOG, PROC, TREH, BARHL2, DEF6, RGL3, PHC1, DPH6, TLE6, GFPT1, MORN3, ANK1, GDF6, PIK3CB, COL18A1, FANCL, C5orf58, ITGA6, OR1D5, SMARCA1, NHLH1, PI16, PRSS8, KCNB2, CD163L1, MCTS2, RFPL4B, SMIM20, COXFA4L2, TMSB4Y, RAB7A, CLEC11A, HDAC7, PRP4K, ENGASE, TYRO3, ECHDC1, TUBB3, BCAT2, SLX4IP, EPB41L4B, NCOA5, RNF220, LTBP3, RAD51B, RPUSD1, NTMT1, PPP1R1C, GLMP, CEMIP2, VRTN, ZHX2, ZNF557, ODAPH, FLNA, RPL9, RHOT2, SDHAF3, SEMA6C, TGFA, HS3ST2, SIDT2, FLRT3, PWWP2A, WWC2, P2RY6, ITIH3, CBX4, STMN3, MTIF3, ASGR2, C12orf57, ANKRD33B, VASH2, CETP, WBP1L, ATG16L2, CCL25, CLPSL2, LRP2, CDC42SE2, MYZAP, BUB3, BTBD3, CYP27B1, TIMD4, ETV1, PLEKHG6, ZNF598, IFT140, NSUN7, ELMO1, RPS23, SAE1, CRYGB, SHCBP1L, CASZ1, USP10, CIROZ, CTNND1, ZDHHC22, P2RX4, STK24, TEX35, LBR, ISCA2, GPT, PRKCH, TOB2, AKAP7, AXIN1, MTM1, SIX4, ISYNA1, PHAF1, MNT, SPOCK3, RASGEF1A, MPHOSPH6, FAAP20, RRP12, SYF2, SLC44A5, IL34, ANP32E, POLR3H, DMXL1, CFAP144, RPGRIP1, MTRFR, GPR3, MINAR2, FKBP5, PLPP7, NAA30, HMOX1, BCL6, SDK2, HDGF, LRCOL1, GFI1, ABCG2, LASP1, LDB2, RPP25, TXLNG, SMIM23, MACF1, GARRE1, KIF13A, MRPS7, KDM4B, ZNF860, PRB2, PTPN18, DCAF4, SYTL1, CHN1, RPS29, STX11, GUCY2C, SRPK1, TMEM52B, SOX1, MAGEA1, CDK17, SPDEF, CEP192, DPPA5, KLHL8, GATAD2A, FZD5, N4BP1, LDB3, SFMBT1, SLC38A9, PARK7, DNASE1, IL22RA1, TLK1, DYNC1H1, HEXD, PRDM7, TXNDC2, CBX7, C4orf51, ABI3, STARD8, GLDC, ACADVL, MYO15B, OR2V2, MYO1D, CMC1, NLGN4X, NTNG2, TBX20, PPP1R15B, CSNK1D, CROCC, EPB41, PCIF1, TMEM161A, ATXN7, INAVA, ATP6V1C1, WDR5, MAT2A, MAST1, ITLN2, SHMT2, JARID2, CHD7, PTBP1, DDX39A, TACR2, MRAP, CSNK1G1, CFAP53, SDR42E1, CAMTA1, EXOC1, PTPRS, EPHA8, BIN1, SFXN5, FOS, ADGRE5, CALML6, LRRC74A, SNURF, WWC3, NR5A2, NOVA2, MBNL2, SEMA4F, RBMX, TRIM33, HSPG2, RPP40, PTPRF, GNL3L, KCNQ5, SOX8, BHLHE41, HNRNPA2B1, CASQ1, MGAM, GALNT3, CHMP7, SHISA2, CLCNKA, CCNJL, SLC4A3, PCP4, MDM4, PALM, UBAC1, ADGRL3, PHTF2, CD248, DNAJC12, ICE1, TMEM132D, MAP7, GFAP, DGCR6L, PRPF40B, C16orf82, PWP1, PLPP3, SDK1, TEAD1, MYOF, PEX11G, ALPK3, FGF7, EXTL3, ATP5MC2, B3GALT1, DLG3, ZFP36L2, ZNF703, CACNA1I, MALSU1, AICDA, NBPF20, DNAJA2, INSL3, NEK10, CYP1A2, OLFML2A, DNAJC13, MTA2, DOK7, PHLDA3, SPR, TMEM209, UNC93B1, RELT, MFN2, HS3ST5, BCL2L10, COL21A1, MAP3K11, ODAD2, LHFPL4, MRPL33, TCF7L2, PDE4A, ARFGAP3, ADGRV1, LRRC4B, RPN1, ZRANB1, PIM1, PTPRQ, TMEM161B, PYGM, G2E3, SFRP5, HRK, ST8SIA3, LAMB4, FAM131A, OPCML, COL5A2, AKAP13, SCN4A, NAP1L1, KCNN1, DIDO1, TBR1, PLXNA1, IER5, CD247, OGDHL, CD37, MAP3K12, HOMER3, AKAP8L, TFCP2L1, HAS3, SLC27A1, RGS1, LRRC47, RAB3B, TOX, TNFRSF1A, AOC1, LRFN3, C17orf58, DNTT, FYN, HPS1, P2RX5, GBX2, ADGRB1, GPC6, RUNX2, GPC1, C19orf12, PNPLA6, DTX1, PRR36, KCNH8, PGBDF, TEX44, EMP3, ANO8, SPAG4, LZTS2, CHRM1, SDS, EPHX3, TLR5, CRIP2, ITGA1, VSTM2L, CUEDC1, NAT16, PHYKPL, ZNF778, KLF1, SSBP3, VILL, PPP2R3A, CCDC183, ZNF23, ABHD5, EPS8L3, FERRY3, SHF, CES4A, ANGPTL2, UBE2H, PLXND1, OR1F1, AHNAK, KCTD2, NEUROG2, CCL17, LATS2, ACO2, MRGBP, ADK, KIF4B, ZNF629, CABLES1, MAMSTR, TMEM72, UNC80, ST6GAL1, PRDM14, ACOT6, NOS3, NOSIP, GCSH, CWC27, SNX22, FXYD4, ABCC12, FBXO21, ASAP1, GDI2, PRSS38, BACH2, MRC2, FIBIN, CDK5R2, CORO1C, GRB2, RPRM, KCNC3, CDC42BPG, GRM3, CREB3L1, MYL9, CXXC5, WNT11, SNU13, ASS1, KDM4C, NAALADL1, BTBD19, NR5A1, KRAS, PLCG2, GSE1, SARAF, CD226, CCR4, APC2, BTG2, CNOT12, BMPER, ATXN2, ASGR1, SH3GL1, BHLHA9, ZNF827, LLGL2, SYCE1L, C19orf81, TRIO, KIF26A, MTCL3, EFNA5, GJC3, DAB2IP, P2RY14, AP3B2, SRL, KEAP1, CD1D, PICK1, BNC2, SLC30A7, QRFP, GLI3, NALF2, VSNL1, CSTB, CSRP2, PIF1, THAP4, ZNF423, ZFP36L1, ANGPT1, CDK5RAP3, MRPS27, MIS18A, KPNA2, MIF4GD, SRSF11, CYP8B1, BCL11A, JDP2, CMTM3, FGD3, PPIAL4G, CGNL1, ZNF157, ZNF335, ARL5C, RAB3GAP2, ANKRD24, ABHD2, CD180, FAAH2, IDNK, ANLN, ST3GAL2, MT4, FGD6, TSEN2, ATP5PF, CALCR, IGF2BP1, SYNPR, MRPS33, GPR176, GRHL2, AXIN2, UPRT, ZNF775, ZMYND8, NRP2, GFOD1, RGS14, USP18, TRAK1, SLC24A2, H1-10, ZNF483, DNAJC11, GRID2, CDKN3, ZMIZ1, ZNF414, IFITM2, NME3, PHF2, TCF7L1, SNX12, ONECUT1, AMZ1, NPTX1, CD320, C9orf72, DEFB132, GORASP2, SLC66A1, CXCR3, DNAL1, GRIK3, CMTM4, CHM, RPL7, HTR1B, ZEB1, SIPA1L1, TOP2A, FAM161A, SATB1, SLC25A4, KANK4, SYT13, ZNF771, MAOA, FGD2, SP4, ARHGAP45, ZNF692, GABRG2, MATCAP1, OSGIN1, KLHL7, SYNJ2, ESPNL, PLXNB2, RAB11FIP1, RPS16, LGALSL, ARL11, MOB4, EIF1, DNER, SYT1, KBTBD8, TBCC, HSPB1, SLC2A14, RPLP1, BANF1, IGFLR1, ADPRS, TINAGL1, NSUN6, TSN, AKAIN1, RGPD1, TTL, MMP14, CNTLN, BAIAP2L2, ZNF608, TSPAN9, LMX1B, TIMM50, INPP5D, F2RL3, CIZ1, TENM3, ZNF326, TFE3, NUFIP1, GCOM1, NUDT16L1, ARMC9, PPM1F, TGFBR3L, ARRDC3, GPR161, BAG5, EPHA4, DGKK, CAVIN4, SP1, RPS21, SBK1, IL17RD, ZBTB8B, DEPDC1, SORBS2, SINHCAF, ATF7IP, GRB7, LMNB1, GLS, SCAND1, HSD17B12, CDC6, WWP2, LRP4, SLC22A23, GPRIN1, SEMA3A, GMCL2, ARID1A, OAZ2, GPR52, CDH4, TRIM56, ABHD17A, CHST5, DYNLRB1, AP3M2, SMAP1, DDIT4, FBRS, SMO, RNF223, RRP15, OR8B8, MTPN, NPY, SETD1B, MAD1L1, IRS2, OTOS, CCDC148, IFITM3, CYP2W1, ARHGAP1, RYR1, USP9X, LRFN5, C1orf216, DENND2B, CMTM7, MAPKAPK5, GALNT8, RCHY1, DOK5, KDR, HMGN2, STON1-GTF2A1L, GCLC, TNNC1, SYNDIG1, PLAUR, CWC22, COL16A1, SPEF1, HDAC5, COA1, ADCY7, TYW1B, LDLRAD2, POLR2E, ACTB, PSRC1, ABHD16B, FOXN2, C2CD3, TRIM2, TCF4, XPNPEP1, CHRNA1, PTPRG, RABGAP1L, MID1, TNS3, MEOX1, FOXK1, TRPV4, SSR1, FAAP100, SMIM24, OVOL2, TIPE3, TUBB4A, SLC2A3, SEMA3G, SOX21, C7orf25, TM2D3, ITGB5, SP3, SLC37A1, IGSF8, TLX3, ETV5, DCSTAMP, MYOZ1, B4GALNT4, RNF6, PNN, MMP17, ICAM3, MAP3K7, ATP1A4, FLRT2, TENT5B, FAM186A, BHLHE40, NAXD, ABHD11, MAN2A1, SHOX2, POM121C
Column: 41556_2025_1767_MOESM3_ESM.xlsx-Table2-Unnamed_94

Genes (325): TMPRSS2, TIMP4, ENSA, GOSR1, ADAMTS1, NFYC, ANAPC15, RAB17, AKAP7, SIK2, TNNT2, KAT6A, MRPS30, CHTOP, ID1, SRGAP3, PIPOX, LCMT2, RGS5, CDKN2AIP, OLFML3, FABP5, ELAC1, ZSCAN2, FAM110C, BCAS4, FGFR3, PER2, RPL17, MECR, MACROH2A1, CHST7, PCDH10, HAS3, LHX4, TFEB, TMEM18, ELP4, ZNF75A, GOSR2, RBM3, LARP7, PTRH2, ATXN7L2, NOS1AP, SHB, TUBE1, PRPF38B, CCDC71, KLHDC7A, PKNOX1, TSPYL4, FNTA, DBNDD2, FOXA2, ZNF582, PRICKLE1, NUF2, PARP8, HIVEP2, CHURC1, INO80C, RIMS1, NUAK2, PHLPP1, ASNS, VMP1, CUZD1, IL20RB, IL17C, MAP3K12, UTP25, TSEN15, CACNA1A, CNNM2, SLC1A4, CPEB3, WWC1, TRMT5, SOCS3, TOE1, ZNF236, KLF6, MYO7A, CCDC59, ATXN2, BLZF1, TMEM185B, MX2, SRSF8, ZHX3, EIF1, MAP10, SMAD7, SPRY4, RCCD1, ALG10B, TRIM59, LRCH1, SNAI1, DHRS3, FAM227B, UPF3A, GRM4, CDK19, SRPRA, PCBP3, NCOA5, CYB5R4, POU5F2, TSPAN31, MN1, TRIB1, CRTC3, MBP, DCLK1, MTA3, FZD7, GPR37, POLE4, SETDB1, SEC61G, MIS12, LRIG1, FSIP2, RIPK1, AGBL3, DUSP5, ATL3, WDFY2, KLKB1, NDUFV2, ARL14EP, TERF1, ARID4B, CRIPTO, ARSJ, MYCN, SPAG7, NEDD4L, PPP2R2A, TTK, ARHGAP32, ZMIZ1, H1-6, CITED2, COQ7, TGIF1, SEC62, QRICH2, PYROXD1, DNAJC19, RABL3, INPP4A, ZNF101, TTC23L, ADAMTS5, FOSB, LIAS, MICAL2, TAGLN, GLYCTK, CABLES1, PRMT6, LMO7, STIM2, ACTC1, RASL11B, CCN2, RMI2, CXCL5, THBS1, SLFN12, PPFIBP2, SPRY1, RAD23A, AKAP10, ZFP36L1, CNOT6L, ZBTB5, EPC1, MCL1, ARHGEF3, TAF8, COBL, GUF1, C15orf61, SCFD2, SLC30A1, RIT2, ZNF654, PARL, SP8, ZFP36L2, CCNE2, YARS1, METTL1, RYR2, BANP, SHISAL2B, ZIC3, TPM1, HMGN2, RHOH, IGFBP3, PDGFB, RIC3, LTV1, CP, SRSF10, LASP1NB, MTCL1, MAP3K14, SOX2, GFPT2, DENND5B, FHL2, LRRC2, POLR2M, NIPAL3, GAS7, CPEB2, COLGALT2, SYTL2, FAHD1, ING3, NOL7, ZNF302, ADO, MYC, TRERF1, WDR1, C6orf141, LEFTY1, CDC42EP3, ETS2, SNRPE, NANOGP8, MYL9, FOXL2NB, H3-3A, GORAB, SLA, DENND2B, CFAP298, TMTC1, JDP2, METTL6, ATAD2B, TMEM126A, TMSB4Y, ADGRL2, ZNF646, IRX2, GLUL, FANCF, RAB39B, COL11A1, SMARCA2, APOBEC3C, CER1, ZNF844, ZNF266, BCOR, H1-0, TMEM107, YRDC, METTL25, PLPP3, BCL2L1, RHOB, PTRHD1, STK10, MRPL46, ST7L, RPL36A, DUSP6, C11orf71, SPRYD4, MRPS18C, ID4, PHLDA1, SPRY2, ADM, INTS14, EOGT, HERPUD1, SCGB3A2, P2RY1, NANOG, TCF7L2, NAV1, NPTX1, STXBP5, EEIG2, NPL, STC1, DNAJB9, GARS1, ATXN7L1, ZNF140, FSAF1, CYREN, ZNF561, SMG8, IGFBP5, ZIC5, TXNIP, MED13L, TRMO, NR3C1, SNTB2, RBPMS, TRIML2, TPM4, KHDC1, EPHA7, DNMBP, PSTK, ZNF18, ENOSF1, ZC3H10, CEBPB, TOX3, FAM193A
Column: 41556_2025_1767_MOESM3_ESM.xlsx-Table3-Unnamed_38

Genes (142): CRX, FZD5, PTPRT, LHX5, PCDH7, IDO1, THSD7A, IL15, DACT1, GSTT2B, GPR78, PCDH18, NTS, PCED1B, THRB, PTX3, MT1X, AHSP, EDN1, NFE2L3, FEZF1, CER1, TMEFF2, SLC16A6, IL17C, DEPP1, CTBS, LAMP3, TNFRSF19, MYL11, IRX5, LRP2, CYP26A1, NOTUM, HHIP, LEFTY2, ABCA1, LIX1, DUSP5, ID1, RBM46, MYMX, OR52A1, INPP4B, CNTNAP3, CDKN1A, SDK2, MADCAM1, KCNJ6, TMEM114, ARC, TLL2, MB, CAVIN3, LHX4, DUSP6, CPZ, GNA14, PDGFB, HTR7, ICAM3, TMPRSS13, ZNF843, LRRTM1, PDE4B, LRAT, ERG, FAM178B, CTCFL, KEL, PKDCC, KCNA2, IL20RA, SPIB, SOX21, XKR4, PDZRN3, SLC30A2, EMX1, FILIP1, CLDN11, FGFR3, CDH6, MT1M, WFIKKN2, GREB1L, SHISA3, OTX2, TRPC6, CMKLR1, ARRDC3, CXCL3, FGF17, ATF5, SIX3, INKA1, APLNR, COL13A1, IL23A, EDNRB, HHLA1, VGF, PCDH8, SGMS2, HTR1A, IRX1, BNIPL, CD1D, IRX2, ERVH48-1, CYP1B1, CST1, CYP2B6, LMX1B, APELA, SYT4, PRR16, SYN3, OAF, LIMCH1, SGIP1, DSEL, CUZD1, TIPARP, C6orf141, NRP1, NPR1, MUC16, RHOH, MYADML2, SEMG1, SEMA6D, IRX3, BRINP2, CYP1A1, VWC2, BNC1, TMT1A, IGFBP5, ISLR2, ACSM1, ID4
Column: 41556_2025_1767_MOESM3_ESM.xlsx-Table4-Unnamed_8

Genes (256): CNTFR, PPP1R36, IFRD1, CALCA, CD8B, TXNL4B, CRYL1, CACNG6, LONRF3, LRRN3, XKR5, ZNF341, STC2, PRR3, OR4D1, ATF5, GRM1, SLC16A14, ARRDC3, OXER1, SEPSECS, ZNF441, INHBE, ALG10B, MFAP4, GOLT1A, SLCO2A1, SV2B, GGACT, ERMN, MT1E, GFRA1, SLC16A9, RGS16, ERBB4, FGF21, SHC3, CCL28, IDI1, LEFTY1, PHYHIP, CLDN18, TMPRSS3, H2AC16, KCTD18, ADGRG1, HCK, NXPH4, ZMYND12, CTCFL, NGFR, PPP1R3C, GPRIN1, SLC30A10, DUSP26, DYNAP, LTBR, GPCPD1, NCR3LG1, SQLE, RASGRF1, SLC34A2, KCNA5, IQCH, SFN, ZMAT1, WNT5B, KLF10, SLC7A11, TSEN15, ACADL, H2BC11, NGF, XK, FBLL1, HSF2BP, A2M, PRRT4, PJVK, TRPA1, PLPPR4, TFAP2C, STK32A, MYH6, TXNIP, SHISA3, ADGRD1, UPK1A, KCNK15, BEST1, MT2A, DHRS2, DDX60, ZNF843, CEBPB, LRRTM1, CBX4, EXOC3L2, SMIM24, CTSO, ZNF143, LCN2, CPNE5, SDSL, ZEB2, ADRA1A, CMKLR1, FOXL2, MT1M, CXCR2, LASP1NB, CYP4V2, NPIPB11, XG, HMGCS1, ELAVL4, IL20RB, PLA2G3, PLA2G4C, H3C10, UBE2QL1, ERVH48-1, TRIB3, TUBB8, H2AC13, ZNF442, TM6SF1, ADGRG3, PLEKHG4, IFT46, GBX2, LRRC3, FOXN4, MALRD1, MT1A, FGF22, PNMA2, NLRP12, NUPR1, KRT7, PPP1R1C, LYRM9, MKX, GADD45G, HFM1, DUOXA1, FAM43B, CYP7B1, F7, FOXL2NB, MARCHF4, ZNF425, CDC42EP1, ULBP1, ARRDC4, KCNV2, SLC1A4, HES4, WDR31, SOCS2, MT1X, ZNF433, KLF11, DUSP8, SLC30A2, H3C3, ATF3, ABHD12B, PID1, LONRF2, HLF, MAP7D2, FIBIN, APOL6, HSPA8, B3GALT9, TTLL11, CATSPER4, PCDH9, PTGFR, CDKN1A, DDIT4, LPO, NUP62CL, VWF, H1-6, ALDH1L2, DSG3, SPOCK2, MSMO1, CHRNA9, GDF15, CTHRC1, VGF, CER1, H2AC6, H1-0, DGAT2, TMEM215, AKNA, CRLF1, CH25H, CLCNKB, CFAP300, HSH2D, ARHGAP9, CCT6B, PODNL1, FBXO4, ACOT4, ALPK2, TAC1, VEGFA, ZFP3, PKHD1L1, MT1H, INSIG1, FAIM2, ANKRD31, TMEM130, CACNA1E, C5, SLC16A3, DDR2, NHLH1, FSBP, SLC30A1, LRRC55, G0S2, H2AC18, GPR75, HAAO, ZEB1, C10orf143, CALCB, H2AC11, ACVRL1, H2BC3, ZNF365, TDRD12, DISP2, TRPV6, C14orf39, LDLR, H2AC19, CHAC1, POU2AF3, DDIT3, ISLR2, ZNF582, TSC22D3, ANXA1, SERPINB4, TMEM154, SCN3B, MB
Column: 41556_2025_1767_MOESM3_ESM.xlsx-Table4-Unnamed_18

Genes (371): PLXNA2, IRX1, GARIN1B, SDSL, SYNPO2, AKNA, FAM89A, KLF10, GJB3, CERS3, SEMG1, TMEM82, IRX3, TMEM268, FBXO15, PPP1R36, RHBDL1, TRPM6, FBXO4, ARRB1, CCT6B, ANKRD31, DCDC2, PIWIL2, C10orf143, TMC1, CAV1, SCN2A, NIBAN1, MRGPRF, GDF15, H3C3, GDPD5, SOCS2, CH25H, TIMP4, SPOCK2, HPDL, ANKRD1, ZNF536, ADRA1A, GARS1, HS3ST2, H2BC3, FAM43B, H4C11, PCK2, TNNT2, SGCG, IRF4, MYCBPAP, TMEM151A, SV2B, CALCA, HAX1, VEGFA, GJC3, CER1, FAIM2, ANXA1, NLRP12, AADACL3, WARS1, SULT2B1, SLITRK1, DMBX1, COXFA4L2, AGMO, LAMP3, BATF3, P2RX3, MYL11, STC2, CMKLR1, ADGRG1, H3C14, PKHD1L1, F3, TMEM114, HSD17B8, ISL2, C1orf226, ZBED3, GPA33, CFAP300, HHIP, AKAP6, SNTB1, SERPINE1, TRPV6, H4C12, CHAC1, GNAT2, ETV5, GRIN2C, PLPPR4, PRR3, PEX5L, ACP4, SLC7A11, FBLL1, EGFL6, TAGLN, MFNG, GDF3, LRRC3, IL20RB, SLC7A14, COL6A3, TMEFF2, PDE2A, MAP7D2, ABCG1, TUBE1, SACK1E, EPN3, TAC4, DPYS, GOLT1A, PNMA5, TMPRSS3, NUPR1, ALDH1L2, DSG3, GNA15, GBX2, EIF4EBP1, MYCT1, TSC22D3, FGF22, GCNA, KLHDC9, H2BC11, ACRBP, TRIB3, NOS1AP, TAC1, CRYL1, DUSP26, GPCPD1, CLDN5, C14orf39, FREY1, INSIG1, MAGEA4, PRKN, NOX4, MT2A, REG1A, MUC19, DACT1, KCNB1, MKX, ANKRD13B, VGF, CHST1, EPAS1, MFAP4, SLC43A1, SH2D2A, H2AC18, HYPK, ACADL, TNRC18, SESN2, FAM107A, UBE2QL1, DUOXA1, TUBB8, TMEM215, OR2B6, SEPSECS, RHBDD1, ARSG, MOCOS, ITGA10, LONRF2, ARRDC3, RAB9B, CPNE5, GFRA1, DISP2, ZEB2, LEFTY2, H3C8, FGF21, SAMD11, PRR16, H3C12, ATF3, VWC2, MT1F, CLPSL2, H2AC13, SYT4, BEST1, KCNJ2, HMGCS1, TMEM17, TRAF1, TSEN15, DDR2, FIBIN, STK32A, NCR3LG1, FAM86B1, SH3RF3, TXNL4B, GRM1, RNF187, KRT222, ALG10B, KCND3, G0S2, H2AC19, MT1G, ADM2, MTHFD2, DUSP4, OVOL1, ARHGEF33, SYNM, CYP4V2, ANKRD34B, OTOGL, ATF5, PLAC8, ISLR2, SLC34A2, RASEF, RIMS3, CELF3, CYP46A1, H3C10, RGS16, ACVRL1, CTCFL, PNMA2, SLC16A14, TGFB2, KLF11, SLC30A10, ADM5, PHYHIP, NHLH1, H2AC6, DHRS2, PCDH9, GCNT4, MT1H, SLCO2A1, NPHS1, DOC2B, TXNIP, MSC, SATL1, ODC1, NTS, SSTR2, LGR6, DDIT3, SCRN3, MOGAT3, WNT5B, LYRM9, KCTD16, MB, ATP2C2, LHX5, PLA2G3, CXCL14, SAXO5, CDH6, CHRNA9, PIK3R6, ARHGAP9, SSPN, SHANK1, HSF2BP, ZBBX, WFIKKN2, OSBPL6, CLGN, CRPPA, CD38, TM6SF1, INHBE, CRX, GABRG1, PLEKHG4, OR52A1, GLS2, KCNJ10, HLF, ANGPT2, GGACT, TRPC4, VSTM2A, GATA2, CCNI2, H2BC4, PRDM1, SARS1, LHX6, TNFRSF19, SIX3, TDRD12, NR4A2, H1-0, LCP1, FGD3, SLC1A4, RHEBL1, CDC42EP1, CEBPB, IRX5, ADGRG3, CXCR2, FOXL2, HHEX, LEFTY1, SLC12A1, ZNF433, WNT7B, GJA4, CBLN1, FOXL2NB, MT1A, COL8A1, PSAT1, SCN1A, ULBP1, CBX4, ZMAT1, SOX1, SMARCA2, ABCA1, BANK1, LRRN3, H2AC16, ALOXE3, ZFP3, SLA2, EHHADH, FAM43A, SHC3, MYRFL, DDIT4, CALCB, SLC16A9, ANKRD7, H2BC12, SLC9B1, ADGRD1, PID1, MAB21L4, INHBA, NGF, ZMYND12, GLIPR1L1, MT1M, WNT4, HTR1A, XKR7, ARRDC4, CDH9, AKR1E2, DYNC1I1, SLC4A10, POU3F4, MT1E
Column: 41556_2025_1767_MOESM3_ESM.xlsx-Table4-Unnamed_28

Paper: PMC12527910 (part 3 of 5)
